Paper: PMC11229697
Source: Rummagene, which extracts columns of genes from supplementary tables. Genes are given as human symbols even where the study used another organism, and not in the table's order.

Column: fcae221_supplementary_data.docx-0-AARS2
Genes (19): ABCC1, ABCC6, ABCD1, ACP5, ACTA2, ACVRL1, ADA2, ADAR, AIMP1, AIMP2, ALDH3A2, APLP1, APLP2, APOE, APP, ARSA, ASPA, AUH, CA2

Column: fcae221_supplementary_data.docx-0-CBS
Genes (19): CLCN2, CNTNAP1, COA8, COL3A1, COL4A1, COL4A2, COLGALT1, CSF1R, CST3, CTC1, CTSA, CTSD, CYP27A1, CYP2U1, DARS1, DARS2, DDB2, DHFR, EARS2

Column: fcae221_supplementary_data.docx-0-EGR2
Genes (19): EIF2B1, EIF2B2, EIF2B3, EIF2B4, EIF2B5, ENG, EPRS1, ERCC1, ERCC2, ERCC3, ERCC4, ERCC5, ERCC6, ERCC8, F2, F5, FA2H, FARS2, HYCC1

Column: fcae221_supplementary_data.docx-0-FBN1
Genes (19): FIG4, FOLR1, FOXC1, FUCA1, GALC, GAN, GBA1, GBE1, GCDH, GFAP, GJA1, GJB1, GJC2, GLA, GLB1, GRN, GSN, GTF2E2, GTF2H5

Column: fcae221_supplementary_data.docx-0-HARS2
Genes (19): HBB, HEPACAM, HEXA, HEXB, HIKESHI, HMGCL, HSPD1, HTRA1, IARS2, IBA57, IDUA, IFIH1, ISCA2, ITM2B, JAM3, KARS1, KIF5A, L2HGDH, LAMB1

Column: fcae221_supplementary_data.docx-0-LARS2
Genes (19): LMNB1, MAG, MAN2B1, MANBA, MAPT, MARS2, MCOLN1, MLC1, MMACHC, MPLKIP, MPV17, MRM2, MRPL38, MTCL1, MTHFD1, MTHFR, NF1, NFU1, NKX6-2

Column: fcae221_supplementary_data.docx-0-NOTCH3
Genes (19): NUBPL, PEX1, PIGT, PITX2, PLP1, POLG, POLH, POLR1C, POLR3A, POLR3B, POLR3K, PRNP, PROC, PROS1, PROZ, PSAP, PSEN1, PSEN2, PSENEN

Column: fcae221_supplementary_data.docx-0-PYCR2
Genes (19): RARS1, RARS2, REEP1, RNASEH2A, RNASEH2B, RNASEH2C, RNASET2, RNF113A, RPIA, RRM2B, SAMHD1, SARS2, SCP2, SDHAF1, SERPINC1, SERPINE1, SLC16A2, SLC17A5, SLC2A10

Column: fcae221_supplementary_data.docx-0-SLC46A1
Genes (18): SOX10, SPG11, SUCLG1, SUMF1, SUOX, SURF1, TARS2, TGFBR2, TMEM106B, TREM2, TREX1, TTR, TUBB4A, TYMP, TYROBP, VARS2, VHL, VPS11
